Source: Rummagene, which extracts columns of genes from supplementary tables. Genes are given as human symbols even where the study used another organism, and not in the table's order.

Genes (55): G6PD OPLAH GGTLC1 GGTLC3 ARL6IP5 GSTA1 CHAC1 MGST2 CHAC2 GSTA4 GSTM1 GSTA5 GGT1 GSTZ1 GSTM3 GSTK1 GLO1 GSTA2 HAGH GSTA3 SOD1 GSS IDH1 GGT5 SLC7A11 NFE2L2 GCLM GGT7 GSTP1 GCLC MMACHC SLC1A2 GPX1 SOD2 GSTT1 HPGDS SLC1A1 GSTO2 GSR GLRX2 GSTT4 NDP GSTM2 DPEP1 GSTT2B GSTM4 PARK7 NAT8 ETHE1 GSTT2 GGTLC2 GSTM5 CTNS GGT6 GSTO1
Column: 12903_2025_6858_MOESM1_ESM.xlsx-Sheet1-GOBP_GLUTATHIONE_METABOLIC_PROCESS

Paper: PMC12502236
